Gene lists read by software from the paper's tables and supplementary files (Rummagene). Names were converted to human gene symbols, whatever the organism studied; row order is not kept.

Genes (6): CD14 NCAM1 CD19 SDC1 PTPRC CD38
Column: DataSheet1.docx-0-Target

Genes (21): CD38 CD14 CD68 IL7R CD69 TIGIT CD86 CD27 CD4 SDC1 PTPRC CTLA4 CD8A CD83 CD80 FUT4 CD19 CD274 MME NCAM1 CCR7
Column: DataSheet1.docx-1-Marker

Genes (7): CD68 FOXP3 NCAM1 PTPRC CD47 B3GAT1 CD69
Column: DataSheet1.docx-3-Cy5_Marker

Paper: PMC12722991
